Paper: PMC12882160
Source: Rummagene, which extracts columns of genes from supplementary tables. Genes are given as human symbols even where the study used another organism, and not in the table's order.

Column: 13195_2025_1950_MOESM1_ESM.docx-7-Gene; 13195_2025_1950_MOESM1_ESM.docx-9-Gene; 13195_2025_1950_MOESM1_ESM.docx-11-Gene; 13195_2025_1950_MOESM1_ESM.docx-13-Gene
Genes (6): APOE, APP, PSEN1, PSEN2, SORL1, TREM2
